Gene lists read by software from the paper's tables and supplementary files (Rummagene). Names were converted to human gene symbols, whatever the organism studied; row order is not kept.

Genes (14): CD19 KIT CR1 TFRC FCGR1A NCAM1 CD36 PTPRC MME CD33 CD34 CD14 CD7 ANPEP
Column: elife-73760-supp1.xlsx-Sheet1-Marker
Caption: EuroFlow antibody panel for AML and MDS

Paper: PMC9020823
